Gene lists read by software from the paper's tables and supplementary files (Rummagene). Names were converted to human gene symbols, whatever the organism studied; row order is not kept.

Genes (172): MAFB, TAF11L11, SELPLG, INA, EPPK1, EFCAB8, TAF11L2, MUC5B, TRIM64B, SSU72L5, H2BC3, RFPL4AL1, FAM90A20, MUC5AC, IER3, FRG2B, LHFPL4, MAFA, NFKBIA, ZSCAN22, SIRT4, RGS2, ATP1B2, HES7, EFNA2, JUP, PLPPR3, NRARP, GRIN1, TENT5C, INSM2, MUC2, MBD3L2, COMP, FAM90A12, ARHGAP45, TRIM51G, MBD3L2B, SSU72L4, CSKMT, SMIM24, GDF9, PRAMEF14, ZC3H12A, GADD45G, NXPE2, MBD3L3, NGFR, TAF11L14, FGF9, FAM53A, H3C3, RAPSN, LHX1, WNT7B, DUSP1, TNFRSF10D, MAF, H3Y2, HBA1, TFAP2C, HES2, TRIM49, SOCS1, CXCL2, DLL4, KLHL3, GBA1, TRIM43B, HBA2, VSTM2A, L3MBTL1, DENND2C, RND1, KLF18, C11orf91, SPDYA, RFPL4B, PNLDC1, RFPL4A, CRYGN, PLK2, BCL2L11, KDM4E, POU3F1, FOS, PCDH8, SSU72L2, MEST, ADAMTS1, TAF11L12, EDA, RNASE10, CCDC116, VGF, PRAMEF2, MROH6, IGK, SSU72L6, NPPC, DUXA, SLIT2, RASGEF1B, HAND1, KDM4F, ANKDD1B, NUAK2, CRIP1, TRIM49C, SLC43A2, HSPA2, TRIM49B, ADGRF3, FRG2C, SLC6A12, EGR3, ICAM5, CCN1, RASL11A, PKP3, DACT3, JUNB, TAF11L13, IER2, SNAI1, FOXC1, RASD1, ZSCAN5C, FOSB, ACHE, ARC, SLC34A2, FSCN2, EPS8L2, RRAD, DISP3, TRIM43, DLEC1, BAAT, H3Y1, ZSCAN4, NANOS1, LSMEM1, NOG, GATA2, DLX3, AKNAD1, MAP7D2, DLX2, MUC3A, MSX1, ZNF296, KLLN, MSH4, TNFAIP3, TRIM48, CPHXL, GADD45B, SFN, PRAMEF12, CDC42EP2, CEBPA, OVOL1, SEMA3F, FAM90A10, SCRT1, PLIN5, FAM90A1, TRIM72, PSPN, PRAMEF1, UNCX
Column: mmc2.csv--Gene

Genes (130): EN2, RASL11A, TRIM43B, IER3, RPRM, JUNB, CPHXL, RASD1, PALM3, GPR78, GADD45B, KLF2, H3Y2, AMN, HORMAD2, ATP1B2, FOXD3, TRIM49, SELPLG, FRG2C, NPPC, DLEC1, ZNF296, DENND2C, MUC3A, SAMD11, PRLR, LSMEM1, PRAMEF2, MAFA, FOS, RPS27, ADM, PRAMEF14, PFKFB4, OVOL1, NPTX1, CCDC78, SLC34A2, LFNG, ZNF503, SLC16A2, BCL2L11, TAF11L13, LRTOMT, CYP26A1, BCO2, HMGN5, FAM53A, MATN1, MUC2, ATRIP, MUC5AC, CA2, TBC1D3E, RASGEF1B, GDF9, ADRB2, TRIM43, DLX3, PRAMEF12, KLF18, SOX11, CDKL4, GPRC5A, RFPL4A, ZSCAN5C, NRARP, GADD45G, SOX3, NANOS1, PDZD7, TAF11L11, ADRB1, CCNA1, CRIP1, BEST1, H3Y1, FAM90A1, NR4A2, H2AX, ADAMTSL4, PRAMEF1, USP17L2, RFPL4B, EFNA1, ARC, ACTN2, TRIM72, SIRT4, MAGEB1, ZSCAN4, CSMD3, RGS2, DLL4, KDM4F, EPAS1, FZD8, FRG2B, CEBPA, USP17L7, TAF11L12, RAB7B, POU3F1, GPR158, H2AC7, PRAMEF9, TRIM49B, EGR1, IRF4, N4BP2L1, PLPPR3, FOSB, ICAM5, FOXD4L1, SCX, KDM4E, RHOV, GALNT14, STAB1, COMP, SGK1, VGF, EGR3, RNF227, MSH4, RRAD, PRAMEF13, TCEAL2, RFPL4AL1
Column: mmc3.xlsx-Sheet1-Gene

Paper: PMC11957669
